Paper: PMC7786279 (part 1 of 3)
Gene lists read by software from the paper's tables and supplementary files (Rummagene). Names were converted to human gene symbols, whatever the organism studied; row order is not kept.

Column: Table_3.CSV--GENE
Caption: the lowest OS subgroup identified by Bidkhori et al. (2018) and 112 downregulated genes (**Supplementary Table 3**)  Differentially expressed genes in Class2 compared to Class 1 and Class 3 in TCGA-LIHC samples  Click here for additional data file
Genes (399): AACS, ABCC5, ACMSD, ACOT12, ACOX2, ACSM1, ACSM2A, ACSM2B, ACSS1, ADCY7, ADH1A, ADH1B, ADH4, AGXT, AGXT2, AKR1B1, AKR1B10, AKR1D1, AKR7A3, ALDH1L1, ALDH3B1, ALDOA, ALDOB, ALOX5, AMPD3, ANGPTL4, ANKRD1, APOA5, AQP9, AR, ARG1, ARID5B, ARNT2, ASCL1, ASNS, ASRGL1, ATP1A1, ATP1B3, ATP8B2, AURKB, B3GALT5, B3GNT3, B3GNT5, B3GNT9, B4GALNT1, B4GALT5, BAAT, BARD1, BARX2, BBOX1, BCL11A, BDH1, BHLHE41, BHMT, BMAL2, BRCA1, BRCA2, BRDT, BTG2, CA5A, CBX1, CDC7, CDK1, CDK19, CDK4, CDKN2A, CDO1, CENPK, CERCAM, CES2, CES3, CFTR, CHST11, CHST4, CIT, CNDP1, CNOT6, CNTRL, CPEB1, CPS1, CREB3L1, CREB5, CTH, CTSC, CTSK, CYBB, CYP11A1, CYP17A1, CYP26B1, CYP2A13, CYP2A6, CYP2A7, CYP2B6, CYP2C8, CYP2C9, CYP2S1, CYP3A4, CYP4A11, CYP4A22, CYP4F2, CYP4F3, CYP7A1, CYP8B1, DAB2, DAO, DCXR, DDX11, DGKG, DLX1, DLX4, DLX5, DMBX1, DNA2, DNMT1, DNMT3L, DPYS, DYRK2, E2F2, E2F3, E2F5, E2F7, E2F8, EGR2, EHF, ELF4, ENO2, EPHB6, ESPL1, ETNK2, ETNPPL, ETV4, ETV5, EYA4, EZH2, FABP4, FAR1, FBP1, FGFR1, FITM1, FOXC2, FOXF2, FOXJ1, FOXK1, FOXL1, FOXM1, FOXQ1, FTCD, FUT2, FUT8, G6PC1, G6PD, GAL3ST1, GALNT3, GALNT7, GBGT1, GCNT1, GCNT3, GFI1, GFPT2, GLI1, GLI2, GLIPR1, GLIS3, GLS, GLS2, GLYAT, GNMT, GPD1L, GPD2, GPT, GPX8, GSTA2, GSTM1, GYS2, H1-4, HAAO, HAO1, HAO2, HDAC7, HDAC9, HEYL, HGD, HK2, HK3, HKDC1, HMGA1, HMGCS2, HOXA1, HOXA6, HPD, HPGDS, HPSE, HR, HSD11B1, HSD17B6, HSF2BP, IDO2, IGF1R, IL1B, IL4I1, IMPDH1, ISL2, JAG1, KDM5B, KLF5, KMO, KNTC1, L3MBTL1, LDHD, LEF1, LHX4, LIMK1, LIMK2, LPCAT1, LPCAT4, LRRK1, LYZ, MAPK13, MAT1A, MBOAT2, MCM2, MCM3, MCM4, MCM6, MCM8, MEIS3, MLLT3, MNDA, MOGAT2, MSC, MTF2, MTHFD1L, MTHFD2, MTMR2, MYB, MYBL2, MYEF2, NAA40, NDN, NFE2, NFE2L3, NKX3-2, NPAS2, NQO1, NR1I2, NR1I3, NUAK2, NUP210, OGDHL, OTC, OTX1, PASK, PAX9, PCGF2, PCK1, PCK2, PDE4A, PDE7A, PDLIM4, PDP1, PFKFB1, PFKFB3, PFKP, PHF21A, PIGS, PIPOX, PITX1, PITX2, PKM, PKMYT1, PLAG1, PLAGL1, PLCB1, PLCD3, PLOD2, PLTP, POLA1, POU3F2, PPARGC1A, PRDM16, PRKAR2B, PRKCD, PRKCI, PRKX, PRRX1, PTGIS, PTGS1, PTK7, PTPN22, PTPRE, PYCR1, PYGO1, RAD51, RAI1, RBL1, RBP4, RCOR2, RDH16, RFX3, RFX4, RFX6, RIPK2, RUNX1, SALL2, SCD5, SCMH1, SDS, SEC14L2, SH3BP1, SHOX2, SIX1, SIX2, SIX3, SIX4, SLC10A1, SLC12A2, SLC13A5, SLC16A3, SLC1A5, SLC22A1, SLC25A19, SLC27A2, SLC27A5, SLC28A1, SLC29A4, SLC2A1, SLC2A2, SLC37A1, SLC38A1, SLC38A4, SLC39A10, SLC39A4, SLC3A1, SLC43A2, SLC44A3, SLC4A7, SLC51A, SLC6A1, SLC6A12, SLC6A13, SLC6A6, SLC6A8, SLC7A6, SLC7A7, SLC7A8, SLC9A1, SLCO1B1, SMARCD3, SMOX, SOX11, SOX4, SOX9, SPDEF, SPHK1, SPIB, SRC, STK17B, STK39, SULT2A1, SYK, TAF4B, TAT, TEAD2, TFAP2A, TFEC, TIAM2, TLE3, TLR2, TLR7, TLR8, TM6SF2, TMEM54, TNF, TNFRSF21, TPH1, TRIM16, TRIP13, TTF2, TUSC3, TWIST1, UAP1L1, UGT2B10, UGT8, UPB1, UPP2, UROC1, VNN2, XDH, ZDHHC1, ZDHHC13, ZIC2, ZNF107, ZNF239, ZNF287, ZNF354A, ZNF439, ZNF488, ZNF675, ZNF83

Column: Table_4.XLSX-Sheet1-Enzyme
Caption: The altered reactions, formulas, enzymes, and corresponding types of flux patterns are shown in **Supplementary Table 4**  Altered metabolic reactions in Class2 compared to Class 1 and Class 3 in TCGA-LIHC samples  Click here for additional data file
Genes (10): ABCD1, ACADSB, ALAD, ALDH4A1, CRAT, HMBS, SLC25A10, SLC25A11, UROD, UROS

Column: Table_2.XLSX-TFs_affecting_HCC_cell-Gene
Caption: cell growth, as well as TFs that only reduced the growth of tumor cells (**Supplementary Table 2**)  TFs affecting normal/HCC liver cell growth and corresponding growth ratio after TFs knocking down  Click here for additional data file
Genes (24): ATF1, CCDC6, CDC5L, CREB3L3, CTBP1, DNMT3A, DR1, ELK1, FHL2, FIZ1, GTF2A1, HEY2, HNF4A, HTATIP2, ING2, MED27, MNDA, MRTFA, ONECUT1, PDGFB, PPARGC1A, RORC, SMAD2, TRIM16

Column: Table_2.XLSX-TFs_affecting_normal_liver_cell-Gene
Genes (43): ASB6, ATF1, BLZF1, BMPR1A, BRF1, C1D, CDC5L, CLOCK, COPS2, CTBP1, DCP1A, DEDD2, DR1, E4F1, ELF1, ELL, FIZ1, FOXH1, GMEB2, GTF2A1, GTF2H3, HLTF, HTATIP2, IRF5, LBX2, MAFG, MEF2B, MRTFA, MXD4, NCOA3, NFATC4, NKX6-2, NME2, NOTCH2, PDCD11, PIAS2, POU4F3, RB1, SIRT7, SIX5, YY2, ZNF524, ZNF639

Column: fgene-11-595242.nxml--Ratio_after_knockout_of_common_TFs_in_all_three_classes_of_TCGA-LIHC
Caption: the therapeutic potential of these 20 genes in DrugBank6. The findings are summarized in **Table 2**  Lethal metabolic genes as potential targets and corresponding drugs in DrugBankIDI1SQLEFDFT1CRATEBPACADSBSLC22A5HMGCRCMPK1MVKHSD17B7NSDHLDHCR7ACACBLSSFDPSCYP51A1PMVKMVDSC5D
Genes (9): CREB3L3, CTBP1, ETV7, F2, HNF4A, HTATIP2, NR1I3, RORC, TF

Column: fgene-11-595242.nxml--Lethal_gene
Genes (20): ACACB, ACADSB, CMPK1, CRAT, CYP51A1, DHCR7, EBP, FDFT1, FDPS, HMGCR, HSD17B7, IDI1, LSS, MVD, MVK, NSDHL, PMVK, SC5D, SLC22A5, SQLE

Column: Table_1.XLSX-Normal_regulatory-Regulatory_Network_of_Normal_Liver_Tissue
Caption: pairs of regulation between TFs and target genes deduced from tumor and normal samples (**Supplementary Table 1**)  Composition of normal/HCC liver model: The regulatory network of normal/HCC liver and the composition of integrated models  Click here for additional data file
Genes (1308): AATF, ABL1, ABT1, ABTB1, AEBP1, AEBP2, AFF4, AHR, AIP, AIRE, AKAP17A, AKT1, AKT2, AKT3, ALX3, ALX4, ALYREF, ANKRA2, ANKRD1, ANKRD2, ANKRD6, ANKS3, ANKZF1, APBB1, APBB2, APC, AR, ARHGEF12, ARID1A, ARID1B, ARID3A, ARID3B, ARID4A, ARID4B, ARID5A, ARID5B, ARNT, ARNT2, ASB4, ASB6, ASB8, ASB9, ASCC1, ASCC2, ASCC3, ASCL1, ASCL2, ASH1L, ASH2L, ATF1, ATF2, ATF4, ATF5, ATF6, ATF7, ATF7IP, ATM, ATRX, BACH1, BACH2, BARD1, BARX1, BARX2, BATF, BATF3, BAZ1A, BAZ1B, BBC3, BBX, BCL11A, BCL11B, BCL3, BCL6, BCL6B, BCLAF1, BCR, BDP1, BHLHA15, BHLHE22, BHLHE40, BHLHE41, BIN1, BLZF1, BMAL1, BMAL2, BMI1, BMP2, BMP4, BMP6, BMPR1A, BMPR1B, BPTF, BRCA1, BRCA2, BRD1, BRD2, BRD7, BRD8, BRDT, BRF1, BRIP1, BRWD1, BTAF1, BTF3, BTG1, BTG2, C1D, CALCOCO1, CBFA2T2, CBFA2T3, CBFB, CBX3, CBX4, CBX5, CBX7, CBX8, CCDC6, CCND1, CDC5L, CDKN2A, CDX1, CDX2, CEBPA, CEBPB, CEBPD, CEBPG, CEBPZ, CELF3, CENPB, CENPK, CERS2, CHAF1A, CHD1, CHD4, CHD8, CIC, CIITA, CITED1, CITED2, CITED4, CLASRP, CLOCK, CNBP, CNOT2, CNOT4, CNOT6, CNOT7, CNOT8, CNTRL, COIL, COPS2, COPS5, CPEB1, CREB1, CREB3, CREB3L1, CREB3L2, CREB3L3, CREB3L4, CREB5, CREBBP, CREBZF, CREG1, CREM, CRTC1, CRX, CRY1, CSDE1, CSRP2, CTBP1, CTCF, CTDP1, CTDSPL, CTNNB1, CTNNBIP1, CTNNBL1, CUX1, CUX2, CXXC1, DAB2, DACH1, DACH2, DAXX, DAZAP2, DBP, DCP1A, DDB1, DDB2, DDX20, DDX54, DEAF1, DEDD, DEDD2, DEK, DENND4A, DHX38, DLX1, DLX2, DLX4, DLX5, DMAP1, DMBX1, DMRTA1, DMTF1, DNAJC2, DNMT1, DNMT3A, DNMT3L, DOT1L, DPF1, DPF2, DR1, DRAP1, DTX1, E2F1, E2F2, E2F3, E2F5, E2F6, E2F7, E2F8, E4F1, EAF1, EBF1, ECD, EDF1, EED, EGR1, EGR2, EGR3, EHF, EHMT1, EHMT2, EIF2AK2, EIF5B, ELAVL2, ELF1, ELF2, ELF3, ELF4, ELF5, ELK1, ELK4, ELL, ELL2, ELL3, ELOA, ELOB, ELOC, EMX1, EN2, EOMES, EP400, EPAS1, EPC1, ERCC2, ERCC3, ERCC8, ERF, ERG, ESPL1, ESR1, ESR2, ESRRA, ESRRB, ESRRG, ETS1, ETV1, ETV2, ETV3, ETV4, ETV5, ETV6, ETV7, EWSR1, EYA2, EYA3, EYA4, EZH1, EZH2, FBXO7, FHL2, FHL5, FIZ1, FLI1, FMR1, FOS, FOSB, FOSL1, FOSL2, FOXA1, FOXA2, FOXA3, FOXC1, FOXC2, FOXD2, FOXE1, FOXF1, FOXF2, FOXG1, FOXH1, FOXJ1, FOXJ2, FOXJ3, FOXK1, FOXK2, FOXL1, FOXM1, FOXN1, FOXN3, FOXO1, FOXO3, FOXO4, FOXP1, FOXP2, FOXP3, FOXP4, FOXQ1, FOXS1, FUBP1, FUBP3, FUS, FXR1, FXR2, GABPB1, GATA1, GATA2, GATA3, GATA4, GATA5, GATA6, GATAD2A, GATAD2B, GBX1, GCFC2, GCM1, GEMIN2, GFI1, GLI1, GLI2, GLI3, GLIS1, GLIS3, GMEB1, GMEB2, GNRH1, GRHL1, GTF2A1, GTF2A1L, GTF2A2, GTF2B, GTF2E1, GTF2E2, GTF2F1, GTF2F2, GTF2H1, GTF2H3, GTF2I, GTF2IRD1, GTF3A, GTF3C1, GTF3C2, GTF3C3, GTF3C4, GTF3C5, GZF1, H1-0, H1-4, H2BC15, H2BC21, H2BC5, H2BC8, HABP4, HAND2, HAX1, HBP1, HCFC1, HCLS1, HDAC1, HDAC10, HDAC11, HDAC2, HDAC3, HDAC4, HDAC5, HDAC7, HDAC8, HDAC9, HDGF, HDX, HELZ, HERPUD1, HES1, HES5, HES6, HES7, HESX1, HEXIM1, HEY1, HEY2, HEYL, HHEX, HIC1, HIC2, HIF1A, HIF1AN, HIF3A, HINFP, HIPK2, HIVEP1, HIVEP2, HIVEP3, HLF, HLTF, HLX, HMBOX1, HMG20A, HMG20B, HMGA1, HMGB2, HMGN1, HMGN2, HMGN3, HMGXB4, HNF1A, HNF1B, HNF4A, HNF4G, HNRNPAB, HNRNPD, HNRNPK, HNRNPUL1, HOPX, HOXA1, HOXA13, HOXA2, HOXA3, HOXA4, HOXA9, HOXB2, HOXB3, HOXB4, HOXB5, HOXB6, HOXC10, HOXC5, HOXC9, HOXD10, HOXD3, HOXD8, HOXD9, HR, HSBP1, HSF1, HSF2, HSF2BP, HTATIP2, HTATSF1, HTT, ID1, ID2, ID3, IFI16, IFNG, IGHMBP2, IKBKB, IKBKG, IKZF1, IKZF2, IKZF3, IL1B, IL6, ILF2, ILF3, ING1, ING2, ING3, ING4, ING5, IRF1, IRF2, IRF2BP1, IRF3, IRF4, IRF5, IRF6, IRF7, IRF8, IRF9, IRX2, IRX3, IRX5, IRX6, ISL1, ISL2, ISX, ITGB2, IVNS1ABP, JAG1, JARID2, JAZF1, JDP2, JMJD1C, JMY, JUN, JUNB, JUND, JUP, KAT2B, KAT5, KAT6A, KAT6B, KAT7, KCNIP3, KDM2A, KDM4B, KDM5A, KDM5B, KDM5D, KHDRBS1, KHDRBS2, KHSRP, KLF1, KLF10, KLF11, KLF12, KLF2, KLF3, KLF4, KLF5, KLF6, KLF7, KLF8, KLF9, KNTC1, L3MBTL1, L3MBTL2, LBX2, LDB1, LDB2, LEF1, LHX1, LHX2, LHX3, LHX4, LHX6, LHX9, LIMD1, LMO2, LMO3, LMO4, LMX1A, LMX1B, LRRFIP1, LYL1, LZTR1, LZTS1, MAF, MAF1, MAFA, MAFB, MAFF, MAFG, MAFK, MAML1, MAML3, MAPK10, MAPK11, MAPK12, MAPK13, MAPK14, MAPK8, MAPK9, MAX, MAZ, MBD1, MBD2, MCM2, MCM3, MCM4, MCM5, MCM6, MCM7, MCM8, MDM4, MECP2, MED1, MED12, MED13, MED14, MED15, MED17, MED20, MED21, MED23, MED26, MED27, MED30, MED6, MED7, MED8, MEF2A, MEF2C, MEF2D, MEIS1, MEIS2, MEIS3, MEOX1, MEOX2, MESP1, MGA, MIS18BP1, MITF, MIXL1, MLLT1, MLLT10, MLLT3, MLLT6, MLX, MLXIPL, MMS19, MNDA, MNT, MPHOSPH8, MRTFA, MRTFB, MSC, MSX1, MSX2, MTA1, MTA2, MTA3, MTF1, MTF2, MXD1, MXD3, MXD4, MXI1, MYB, MYBBP1A, MYBL1, MYBL2, MYC, MYCBP, MYCN, MYEF2, MYOCD, MYT1, MZF1, NAA15, NAB1, NAB2, NANOG, NAP1L4, NCOA1, NCOA2, NCOA3, NCOA4, NCOA5, NCOA6, NCOR1, NCOR2, NDN, NEIL2, NEUROD1, NEUROD2, NFAT5, NFATC1, NFATC2, NFATC3, NFATC4, NFE2, NFE2L1, NFE2L2, NFE2L3, NFIA, NFIL3, NFIX, NFKB1, NFKB2, NFKBIA, NFKBIB, NFKBIZ, NFRKB, NFX1, NFYA, NFYB, NFYC, NHLH1, NHLH2, NKD2, NKRF, NKX2-1, NKX3-1, NKX3-2, NKX6-2, NME2, NMI, NOTCH2, NOTCH3, NOTCH4, NPAS2, NPM1, NR0B2, NR1D2, NR1H2, NR1H3, NR1H4, NR1I2, NR1I3, NR2C1, NR2C2, NR2E1, NR2E3, NR2F1, NR2F2, NR2F6, NR3C1, NR3C2, NR4A2, NR4A3, NR5A1, NR5A2, NR6A1, NRBF2, NRF1, NRIP1, NRL, NSD1, NUPR1, ONECUT1, ONECUT2, ONECUT3, ORC2, OSR1, OSR2, OTX1, PA2G4, PAPOLA, PARN, PARP1, PATZ1, PAWR, PAX2, PAX3, PAX5, PAX6, PAX7, PAX8, PAX9, PBRM1, PBX1, PBX2, PBX3, PCBD1, PCBD2, PCGF2, PCGF6, PDCD11, PDGFA, PDGFB, PDGFD, PDLIM1, PDLIM4, PDLIM7, PDX1, PEG3, PER1, PER2, PER3, PGR, PHB2, PHF1, PHF10, PHF12, PHF21A, PHF23, PIAS1, PIAS2, PIAS3, PIAS4, PIR, PITX1, PITX2, PKNOX1, PKNOX2, PLAG1, PLAGL1, PLAGL2, PLRG1, PML, PMS1, PNN, PNRC2, POLR1A, POLR1B, POLR1C, POLR1D, POLR1E, POLR1H, POLR2A, POLR2B, POLR2C, POLR2D, POLR2G, POLR2J, POLR2K, POLR2L, POLR3A, POLR3C, POLR3D, POLR3E, POLR3F, POLR3H, POU1F1, POU2AF1, POU2F1, POU2F2, POU2F3, POU3F1, POU3F2, POU4F1, POU4F3, POU5F1B, POU6F1, POU6F2, PPARG, PPARGC1A, PPARGC1B, PPP3R1, PQBP1, PRDM1, PRDM16, PRDM2, PRDM4, PREB, PRKCA, PROX1, PRP4K, PRRX1, PSIP1, PSMD9, PTEN, PTTG1, PWP1, PYGO1, PYGO2, RAD51, RAD51B, RAD54B, RAI1, RAI14, RARA, RARB, RARG, RASGRF1, RB1, RBAK, RBBP4, RBBP7, RBCK1, RBFOX2, RBL1, RBL2, RBM14, RBM7, RBMX, RBMXL2, RBPJ, RCOR2, REL, RELA, RELB, RERE, REST, REXO4, RFC1, RFX1, RFX2, RFX3, RFX4, RFX5, RFX6, RFX7, RFXANK, RFXAP, RGS14, RHOXF1, RLF, RLIM, RNF14, RNF141, RNF19A, RNF2, RNF4, RNPS1, RORA, RORB, RORC, RREB1, RSF1, RUNX1, RUNX1T1, RUNX2, RUNX3, RUVBL1, RUVBL2, RXRA, RXRB, RXRG, SAFB, SAFB2, SALL1, SALL2, SAP18, SAP30, SATB1, SATB2, SCAF1, SCAND1, SCMH1, SCRT1, SCRT2, SEC14L2, SERTAD1, SERTAD2, SERTAD3, SETBP1, SFMBT1, SHOX, SHOX2, SHPRH, SIM1, SIM2, SIN3B, SIRT1, SIRT2, SIRT3, SIRT7, SIX1, SIX2, SIX3, SIX4, SIX5, SKI, SKIL, SLA2, SMAD1, SMAD2, SMAD3, SMAD4, SMAD5, SMAD6, SMAD7, SMAD9, SMARCA1, SMARCA2, SMARCA4, SMARCA5, SMARCB1, SMARCC1, SMARCC2, SMARCD1, SMARCD2, SMARCD3, SMARCE1, SMG1, SMURF2, SNAI1, SNAI2, SNAPC1, SNAPC2, SNAPC3, SNAPC4, SNAPC5, SND1, SNIP1, SNRPB, SNRPD1, SNW1, SOS1, SOS2, SOX10, SOX11, SOX12, SOX13, SOX15, SOX17, SOX18, SOX30, SOX4, SOX5, SOX6, SOX7, SOX8, SOX9, SP1, SP100, SP110, SP140, SP2, SP3, SP4, SPDEF, SPEN, SPI1, SPIB, SPIC, SRC, SRCAP, SREBF1, SREBF2, SRF, SRRM1, SRSF10, SRSF2, SRSF3, SRSF6, SRSF8, SRSF9, SS18L1, SSB, SSBP2, SSBP3, SSBP4, SSRP1, STAT1, STAT2, STAT3, STAT4, STAT5A, STAT5B, STAT6, SUB1, SUFU, SUGP2, SUPT16H, SUPT3H, SUPT4H1, SUPT5H, SUPT7L, SUV39H2, SUZ12, TADA2A, TADA3, TAF1, TAF10, TAF11, TAF12, TAF13, TAF15, TAF1A, TAF1B, TAF1C, TAF4, TAF4B, TAF5, TAF6, TAF6L, TAF7, TAF9, TAF9B, TAL2, TARDBP, TBL1X, TBP, TBR1, TBX1, TBX15, TBX19, TBX2, TBX21, TBX3, TBX4, TBX5, TBXT, TCEA1, TCEA2, TCEAL1, TCERG1, TCF12, TCF21, TCF7L1, TCF7L2, TCFL5, TCOF1, TEAD1, TEAD2, TEAD3, TEF, TF, TFAP2A, TFAP2B, TFAP2C, TFAP2E, TFAP4, TFCP2L1, TFDP1, TFDP2, TFE3, TFEB, TFEC, TGFB1, TGFB1I1, TGIF1, TGIF2, THAP7, THRAP3, THRB, TIAL1, TIMELESS, TLE2, TLE3, TLR2, TLR4, TLR7, TLR8, TLX1, TLX2, TMF1, TNF, TNFAIP3, TOB1, TOE1, TOP2B, TOX2, TOX4, TP53, TP53BP1, TP63, TP73, TRIB3, TRIM16, TRIM21, TRIM22, TRIM24, TRIM25, TRIM28, TRIM29, TRIM32, TRIM5, TRIP13, TRIP4, TRIP6, TRPS1, TRRAP, TSC22D3, TSC22D4, TSG101, TTF2, TWIST1, U2AF1, UBE2K, UBP1, UBTF, UIMC1, UPF1, URI1, USF1, USF2, VAX1, VDR, VENTX, VSX1, WBP11, WT1, WWP1, WWTR1, XAB2, XBP1, XPC, XRCC3, XRCC6, YAF2, YBX1, YEATS4, YTHDC1, YY1, YY2, ZBED1, ZBTB11, ZBTB17, ZBTB2, ZBTB24, ZBTB25, ZBTB3, ZBTB32, ZBTB33, ZBTB38, ZBTB43, ZBTB45, ZBTB48, ZBTB49, ZBTB6, ZBTB7A, ZBTB7B, ZBTB7C, ZDHHC16, ZDHHC7, ZFHX3, ZFP2, ZFP36, ZFP36L1, ZFP64, ZFP91, ZFPL1, ZFPM1, ZFPM2, ZFX, ZHX1, ZHX2, ZHX3, ZIC1, ZIC2, ZIC4, ZKSCAN3, ZMYM2, ZNF101, ZNF107, ZNF136, ZNF142, ZNF143, ZNF146, ZNF148, ZNF155, ZNF165, ZNF174, ZNF20, ZNF205, ZNF208, ZNF219, ZNF227, ZNF232, ZNF239, ZNF24, ZNF263, ZNF274, ZNF276, ZNF277, ZNF281, ZNF282, ZNF287, ZNF334, ZNF335, ZNF337, ZNF33A, ZNF350, ZNF354A, ZNF382, ZNF384, ZNF396, ZNF398, ZNF408, ZNF41, ZNF410, ZNF417, ZNF423, ZNF426, ZNF439, ZNF44, ZNF440, ZNF446, ZNF451, ZNF461, ZNF467, ZNF471, ZNF473, ZNF488, ZNF496, ZNF524, ZNF557, ZNF558, ZNF559, ZNF567, ZNF580, ZNF581, ZNF585B, ZNF587, ZNF589, ZNF592, ZNF593, ZNF628, ZNF638, ZNF639, ZNF646, ZNF653, ZNF655, ZNF670, ZNF675, ZNF689, ZNF691, ZNF7, ZNF709, ZNF713, ZNF74, ZNF740, ZNF75A, ZNF76, ZNF764, ZNF784, ZNF8, ZNF83, ZNF91, ZNFX1, ZRANB2, ZSCAN16, ZSCAN21, ZSCAN4
